Paper: PMC10114309
Gene lists read by software from the paper's tables and supplementary files (Rummagene). Names were converted to human gene symbols, whatever the organism studied; row order is not kept.

Column: 12903_2023_Article_2903.nxml--Gene
Caption: The hDPSCs were seeded in a **1**  Primers used for real-time quantitative PCRIL-4IL-6IL-10IL-1βTNF-αOCNALPRUNX2GAPDH
Genes (6): BGLAP, GAPDH, IL10, IL4, IL6, RUNX2
